Paper: PMC9428230
Source: Rummagene, which extracts columns of genes from supplementary tables. Genes are given as human symbols even where the study used another organism, and not in the table's order.

Column: main.nxml--Cytokines
Caption: IL-6, TNF-α, IFN-γ and IL-10. No detectable concentrations of IL-4 or IL-2 were found (**Table 2**)  Cytokine profile in LTNP, HIV-1 in acute phase and healthy individualsIL-17IL-6TNF-αIFN-γIL-10IL-4IL-2
Genes (5): IL10 IL17A IL2 IL4 IL6
